Gene lists read by software from the paper's tables and supplementary files (Rummagene). Names were converted to human gene symbols, whatever the organism studied; row order is not kept.

Genes (343): HBP1 ANKRD12 DYNLT3 TBL3 DHCR24 HNRNPA0 RBM38 SART1 SHMT2 RIGI RAD23A THOP1 FGFR1OP2 GPT2 PPDPF NPDC1 SMG5 VDR PUS7L MORC3 LIG1 GRAMD4 ARL14EP ARHGAP12 TMEM106B CARD16 CREBRF PTBP1 TBK1 ZBTB1 EIF4G1 RAPGEF6 EPOP SAMD9L RPS6KB2 TCF4 NMD3 WDR18 SAMD1 RCBTB2 DNAJB14 RECQL4 DUSP4 SESN3 PTGIR RESF1 KLRC4-KLRK1 GIMAP7 ZNF91 FOSB RB1CC1 PAQR4 ABHD13 TAX1BP1 P4HB MYBL1 CSK SDF4 GPR132 H2AX FBXO3 TOMM40 SENP7 TRAT1 TANK TXK UHRF1 AGFG2 GALNT2 IL7R USP15 CENPB TBC1D15 GRK2 TKT SLC7A5 IFITM1 H1-10 TVP23B SLC38A5 GMFB MCM7 SUMF2 CD96 SAMD9 E2F1 KCNN4 USP5 RPS27 MANEA PTPRC ITGB1 RHOB ATAD3A EVI2B SPATA21 ADCK2 HMGA1 PRF1 PLK3 UFL1 NDUFA5 TRIM23 HIRIP3 FSCN1 LRIF1 CDT1 RABL6 TXNIP GSKIP PLCXD1 HDGF DUSP2 LMBRD1 CHTF18 PIBF1 ARFIP1 ANKRD33B PHGDH TMBIM1 HSD17B11 PSMD3 KEAP1 CLEC2B B2M PTMS RCC2 IFRD2 PFKL ESF1 MRPL50 NOC4L C21orf91 UBE2M ATF2 E2F2 LPAR6 SH2D2A GRWD1 ADD3 DDX60 PIM3 B3GAT3 COMMD8 FARSA HDAC7 CBX6 ELMOD2 DDX60L SESN2 NFKB2 ENPP4 ADGRE5 FOXN2 STXBP3 PLEKHJ1 PDXP CCR5 EVI2A ALKBH5 FOXM1 HERC6 ZBTB32 JUND GTSE1 SLC35A1 SHOC2 TNFRSF4 KIF1C TIPARP PLAGL2 ABCD2 RBM14 CXCL9 CEBPZ TEDC2 PPM1G MYO1G SLC35B2 GIMAP2 KBTBD8 ATP6V1G1 CHAF1A KIAA2013 ZNF22 MTA2 SUPT5H CLK1 CCR7 TARP KLRC3 NUBP2 SCML4 MCM5 TRAM1 SUV39H1 GEMIN4 MYBL2 HLA-DMB TMEM109 RBM10 BCL2A1 POLE SLC39A1 DNMT1 NUP62 HSPA13 HNRNPAB LMNB2 PCMTD1 KIFC1 ZFAND6 SEPTIN7 PLAAT4 GPR18 CD6 CHD9 MAP3K11 CD48 DYNC2I2 SEC62 SAMSN1 LY9 SLC75A1 ATP6V0E2 TTLL12 ATP8A1 MAP7D1 ARHGAP5 WASHC4 SELENOF CYB5R4 SCYL1 SCOC ARID5A HK1 JUNB LYSMD3 PCK2 CAPZA2 ZNF48 MTM1 NFE2L1 ADGRG5 MAPK13 RICTOR DHX30 CCR2 DDIT4 ARRB2 FHOD1 SLC1A5 SPN TUBB4B PKMYT1 PTPA BOP1 SEMA7A RANGAP1 NACC1 PRXL2B ARRDC3 SAFB PPP5C NSMF ZNF267 COPS2 RNF187 TNIP1 KLRC2 FYTTD1 ZNF254 IER3 GTF3C5 CLN6 ITPRIPL2 MAZ GNB2 PTPN4 IFI44L TCF19 ECE1 GIMAP4 LARP7 ZBTB6 SSRP1 HLA-DRB5 COLGALT1 MCM2 ATXN7L3 LAG3 CTSS FADS2 PRKACB TMEM87A BCL2L1 RUBCNL SDCBP USP16 SIGMAR1 NELFB AP1M1 LSP1 HNRNPM C1orf162 TWF1 IGLL5 MS4A1 KLRK1 KRCC1 CASP4 ARHGAP15 CXCR6 LEMD2 TACC3 CD200R1 RALGPS2 KLRC4 LTN1 NSD2 NDUFV1 TRIM26 TFEC SGTA STAT5A CXCL10 IMPA1 CCDC124 IRAK1 FERMT3 TLR1 SLFN5 GPR183 CDCA5 AKT1 KDM7A PLSCR1 ZNF92 POLD1 CCND3 FLII SF3B2 TRIM28
Column: Table_1.xls-Sheet3-Supplementary_table_4
Caption: Click here for additional data file

Genes (369): INCENP MYO1C PKMYT1 BANK1 PCK2 MOB4 RTL6 YIPF1 CEBPZ PKN3 KIF1C SAMD9 CAD JUNB HLA-DQA1 DUSP4 ENPP4 CASP4 PLAGL2 TLR1 CLSPN IGBP1 SLC38A5 CSRNP1 CD52 PTPN4 NFKB2 DHCR24 HDGFL2 GPR18 HGS DDX24 NACC1 ALKBH5 ARF4 TXLNA HDGF APOL2 MGAT4B CD53 GIMAP4 DDX60 CDK7 DYNC2I2 IRF4 SLC35A1 FMNL1 ANKRD33B TYK2 CYB5R4 ATAD3A SSRP1 PATZ1 NSD2 FHOD1 PSME1 ADCK2 ATXN2L HCST COX6A1 TVP23B FADS2 CLEC2B SCAMP3 CHAF1A ATP6V1G1 IFITM1 PLAAT4 SESN2 ITPRIP ATXN7L3 PLEKHJ1 BDP1 TELO2 HCFC1 TKT RPL28 PEX26 MCM2 CTSC INTS1 TRMT1 SLC75A1 PNMA1 ZC3H4 SUPT5H CCL4L2 E2F1 MYO1G LIG1 TEDC2 CHORDC1 KIF3B FAU PTMS ZNG1F BCL2A1 UHRF1 ZCCHC3 LMNB2 PFKL PRKACB KLRC4-KLRK1 TACC3 PHGDH NFE2L1 PFKP HAUS5 ARFIP1 CD5 MYBL1 MAPK13 CHN2 TMBIM1 WDTC1 RETREG2 GCSAM TAX1BP1 C21orf58 LMBRD1 HDAC7 LARP1 CD200R1 TIPARP VDR HNRNPUL2 TC2N SLC7A5 SKA1 POLR2A YY1 ABCB1 SPN AATF MRPL49 FCRL5 PTBP1 ARHGEF1 HUWE1 XPO6 MYBBP1A SREBF2 SLC35B2 BSG GEMIN4 RAMAC EMD SSBP3 NPDC1 RESF1 TP53 ZNF367 NOP9 HBP1 TOMM40 UBC FOXM1 FERMT3 SARAF TRIM21 TRIM28 CARD16 SART1 DDX54 DNTTIP2 HLA-DPB1 GRAMD4 COLGALT1 LMNA TUBB4B GUSB TOX MOGS TRIB3 ZNF267 LYSMD3 PLK3 PPDPF PIM3 SLC7A1 ESPL1 PIDD1 MYBL2 DVL1 NBEAL1 TFAP4 FLOT2 FASN PNPLA6 NDUFA3 SKP1 STING1 GPR132 LLGL1 FSCN1 TNPO2 KBTBD8 IFFO2 CENPB CXCR6 POLE KLRC2 SMARCA4 MEN1 SAMD1 CD6 GZMA KCNAB2 VASP HNRNPAB ECE1 FCRLA NUP62 HLA-DRB5 SELENOF COQ8A FOSB RPS15 PEX39 GALNT2 ADGRE5 B3GALT2 NCAPD2 ZNF747 PAQR4 RBM38 NCR3 DVL2 ISG15 PIM2 ITPRIPL2 MT-CO1 ZFAND6 HLA-DMA DGCR8 COMMD6 FLNA ST3GAL4 CD59 RCN2 H2AX MT-ATP6 ISCU B2M CD96 PFAS CD48 EIF4E HMGXB3 KIF11 GPT2 CGRRF1 TXNDC12 CHMP2B TAF6 SAMSN1 RPL41 EDEM1 POLD1 IL7R DOT1L FGFR1 MIER3 CDC25A TNIP1 SMG9 TNFRSF4 CCND3 TBL3 IL4I1 KIFC1 MPEG1 SDCBP EIF4G1 RNF26 AKT1 LPAR6 IFITM2 SCRIB KAT2A E2F2 SAFB TRIM41 SLC1A5 ZBTB6 ZC3H18 CCR5 AKAP17A TCF19 RECQL4 STAT5A SLC25A22 TRIM23 HK1 ELAVL1 ATAD1 CLUH KLF10 EVI2A SH2D1B CHTF18 DDIT4 HLA-E UPF1 EHBP1L1 RPLP2 GAA OASL PPP5C TRAT1 CBX6 ZBTB32 CTBP1 TTLL12 DUSP2 SART3 KHSRP PPP1R2 IGLL5 EIF3K H1-10 SELENOT PPP1R9B ILF3 SUMF2 SAMD3 PTGIR FGFBP2 ACTN1 HLA-DMB PLEKHG4 MTA2 GTSE1 GLIPR1 KCNN4 MAZ RCC2 IL4R STIM1 IRAK1 TRABD ARPC3 KLRK1 MT-ND2 TFEC IFIT5 SH3GL1 TRAM1 HMGA1 TANK AKT2 SEC62 GRK2 FAM53B HNRNPA0 C3orf38 RCBTB2 ZC3H7B NCK2 CDT1 FLII CARM1 PTPN2 IFI30 DNMT1 TMEM184B SLCO4C1 TARP GBP4
Column: Table_1.xls-Sheet4-Supplementary_table_5
Caption: Click here for additional data file

Genes (90): DEPDC1B IL3 IFI6 LIF CDCA7 MELK CCNB1 TNFRSF18 POLQ DLGAP5 KIR2DL4 EVI5 SOCS2 HSD11B1 FGFBP2 SPAG5 OAS3 FANCI BUB1B IFI44 IQGAP3 DIAPH3 NCAPG2 APOBEC3B CCDC150 IL2 USP18 KIF11 PTGS2 ZWINT HMMR PDGFA DIXDC1 KNL1 MYH10 GNG4 RUMY4 ECT2 GK KIF4A SCD CIT KIF14 E2F8 ASPM COL6A3 STRIP2 KIF2C MB TFRC PLK4 TPX2 B3GNT5 MKI67 PTPRK MYOF CIP2A CEP55 RUMY2 HERC5 NUSAP1 TOP2A PRR11 BIRC5 PRC1 STC1 KIF23 STIL CENPF CENPE CBX5 CD109 G0S2 DEPDC1 MYO1E ELL2 ANLN CCNA2 IL17A ARHGAP11B RUMY1 CD200 IL21 NCAPH KIF15 KIF20A ARHGAP11A HJURP RUMY3 IL9
Column: Table_1.xls-Sheet5-Supplementary_table_6
Caption: Click here for additional data file

Genes (31): MAL CD38 CSF2 AIF1 RYBP DIXDC1 LGALS1 CCL17 TNFSF4 WNK1 CD86 PTCH1 IL13 PPARG GNG8 P4HA2 EVI5 JAML IL23A HMSD RNF213 BATF3 CCR4 FRMD4B RAB9A FCER2 INPP4A LTB MYB EGR3 SPINT2
Column: Table_1.xls-Sheet6-Supplementary_table_7
Caption: Click here for additional data file

Genes (27): CD38 IL5 LIF GNG8 RPS26 RPL22L1 CCL22 IL13 LGALS1 GBP6 SPINT2 RGS1 RNF125 XCL2 CCR4 CSF2 EEF1A2 IL4 MAL HOMER2 GPR183 LST1 GPX1 BATF3 FRMD4B CCL17 FCER2
Column: Table_1.xls-Sheet7-Supplementary_table_8
Caption: Click here for additional data file

Genes (23): NELL2 PECAM1 LIM2 CCL4L1 HLA-DRB5 RPS28 CCL4L2 CCL3L3 CCL3L1 TBC1D4 BEST1 GNLY FTH1 CCL17 MT2A CXCL8 IL17F FCRL3 ERAP2 IKZF2 RMI2 LIF JCHAIN
Column: Table_1.xls-Sheet8-Supplementary_table_9
Caption: Click here for additional data file

Paper: PMC8435775
